Paper: PMC9659069
Source: Rummagene, which extracts columns of genes from supplementary tables. Genes are given as human symbols even where the study used another organism, and not in the table's order.

Column: ijerph-19-13901.nxml--Gene_Symbol
Caption: top most highly differentially mutated genes within the two patient groups are presented in **Table 2**  Top highly differentially mutated genes transcriptionally associated with TNBC in either alive or deceasedDSTRYR1CSMD2MUC5BMYO18BDYNC1H1ARID1BSACSCACNA1BRYR2ASPMMXRA5CSMD3LRP1PREX1DSCAMSCN11AFHOD3DNAH5DIDO1HSPG2R3HCC1LZNF689SYN2C1orf167PAQR8NT5DC2EYA1LTKSUGP2CCDC39CEACAM5LZTS2ARMC5FAM161ACPEB2ITGB1ZNF860CANXKRT8P12HAUS3SEL1L3
Genes (30): EFR3B SPECC1L CCDC74B DYNC1LI1 FLNB IGLL5 MAPK8IP3 DOCK1 GYG2 NSD1 ERH FREM2 SLCO4C1 MT-CO2 MT-ND4 CNNM2 SMARCE1 SMIM45 UTP25 LAMP3 VWA2 DCUN1D2 LYST ANKRD34C MAGEA4 PRMT2IP CCDC74A GLYATL2 CAT FXYD3

Column: ijerph-19-13901.nxml--Gene_Symbols
Genes (41): CCDC39 EYA1 MXRA5 R3HCC1L RYR2 ARID1B DSCAM CEACAM5 ZNF860 C1orf167 ASPM DYNC1H1 ARMC5 MYO18B MUC5B RYR1 LRP1 NT5DC2 SYN2 CANX DST HAUS3 FAM161A SUGP2 HSPG2 ZNF689 CPEB2 CSMD3 ITGB1 CACNA1B DNAH5 PREX1 CSMD2 PAQR8 SCN11A FHOD3 LTK SEL1L3 DIDO1 LZTS2 SACS
